Source: Rummagene, which extracts columns of genes from supplementary tables. Genes are given as human symbols even where the study used another organism, and not in the table's order.

Genes (1040): AHR, AIRE, ALX1, ALX3, ALX4, AR, ARGFX, ARID3A, ARID3B, ARID3C, ARID5A, ARID5B, ARNT, ARNT2, ARX, ASCL2, ATF1, ATF2, ATF3, ATF4, ATF6, ATF6B, ATF7, ATOH7, BACH1, BACH2, BARHL1, BARX1, BARX2, BATF, BATF3, BBX, BCL11A, BCL11B, BCL6, BCL6B, BHLHE22, BHLHE23, BHLHE40, BHLHE41, BMAL1, BPTF, BSX, CDC5L, CDX2, CEBPA, CEBPB, CEBPD, CEBPE, CEBPG, CENPB, CIC, CLOCK, CPEB1, CREB1, CREB3, CREB3L1, CREB3L2, CREB3L4, CREB5, CREBL2, CREBZF, CREM, CRX, CTCF, CTCFL, CUX1, CUX2, CXXC1, CXXC4, CXXC5, DBP, DDIT3, DLX1, DLX2, DLX3, DLX4, DLX5, DLX6, DMBX1, DMRT1, DMRT3, DMRTA1, DMRTA2, DMRTB1, DMRTC2, DNMT1, DPF1, DPF3, DPRX, DRGX, DUXA, E2F1, E2F2, E2F3, E2F4, E2F5, E2F6, E2F7, E2F8, EBF1, EBF2, EBF3, EBF4, EGR1, EGR2, EGR3, EGR4, EHF, ELF1, ELF2, ELF3, ELF4, ELF5, ELK1, ELK3, ELK4, EMX1, EMX2, EOMES, EPAS1, ERF, ERG, ESR1, ESR2, ESRRA, ESRRB, ESRRG, ESX1, ETS1, ETS2, ETV1, ETV2, ETV3, ETV3L, ETV4, ETV5, ETV6, ETV7, FBXL19, FEV, FIGLA, FLI1, FOS, FOSB, FOSL1, FOSL2, FOXA1, FOXA2, FOXA3, FOXB1, FOXC1, FOXC2, FOXD1, FOXD2, FOXD3, FOXD4, FOXD4L1, FOXD4L3, FOXD4L5, FOXE3, FOXF2, FOXH1, FOXI1, FOXI2, FOXI3, FOXJ1, FOXJ2, FOXJ3, FOXK1, FOXK2, FOXL1, FOXL2, FOXM1, FOXN1, FOXN2, FOXN3, FOXN4, FOXO1, FOXO3, FOXO4, FOXO6, FOXP1, FOXP2, FOXP3, FOXP4, FOXR1, FOXS1, GABPA, GATA1, GATA2, GATA3, GATA4, GATA5, GATA6, GBX1, GCM1, GCM2, GFI1, GFI1B, GLI1, GLI2, GLI3, GLI4, GLIS1, GLIS2, GLIS3, GMEB1, GMEB2, GRHL1, GRHL2, GSC, GSX1, GTF3A, HBP1, HDX, HES1, HES2, HES4, HES5, HES6, HES7, HESX1, HEY1, HEY2, HEYL, HHEX, HIC1, HIC2, HIF1A, HINFP, HLF, HLX, HMBOX1, HMG20A, HMG20B, HMGA1, HMGA2, HMX2, HMX3, HNF1A, HNF1B, HNF4A, HNF4G, HOMEZ, HOXA1, HOXA10, HOXA11, HOXA2, HOXA3, HOXA4, HOXA5, HOXA6, HOXA7, HOXA9, HOXB1, HOXB2, HOXB3, HOXB4, HOXB5, HOXB6, HOXB7, HOXB8, HOXB9, HOXC10, HOXC4, HOXC8, HOXC9, HOXD10, HOXD11, HOXD3, HOXD8, HOXD9, HSF1, HSF2, HSF4, HSF5, HSFX1, HSFY1, HSFY2, IKZF1, IKZF2, IKZF3, INSM1, IRF1, IRF2, IRF3, IRF4, IRF5, IRF6, IRF7, IRF8, IRF9, IRX1, IRX3, IRX4, IRX5, IRX6, ISL2, ISX, JDP2, JRKL, JUN, JUNB, JUND, KDM2A, KDM2B, KLF1, KLF10, KLF11, KLF12, KLF13, KLF15, KLF16, KLF17, KLF2, KLF3, KLF4, KLF5, KLF6, KLF7, KLF8, KLF9, KMT2A, LBX2, LCOR, LCORL, LEF1, LHX1, LHX2, LHX3, LHX4, LHX6, LIN28A, LIN28B, LIN54, LMX1A, LMX1B, LYL1, MAF, MAFA, MAFB, MAFF, MAFG, MAFK, MAX, MAZ, MBD2, MBNL2, MECOM, MECP2, MEF2A, MEF2B, MEF2C, MEF2D, MEIS1, MEIS2, MEIS3, MEOX1, MEOX2, MESP1, MESP2, MGA, MITF, MIXL1, MLX, MLXIP, MLXIPL, MNT, MNX1, MSANTD3, MSC, MSGN1, MSX1, MSX2, MTF1, MTF2, MXD1, MXI1, MYB, MYBL1, MYBL2, MYC, MYCN, MYF6, MYNN, MYPOP, MYRF, MYT1L, MZF1, NAIF1, NANOG, NEUROD1, NEUROD2, NEUROD4, NEUROG2, NEUROG3, NFAT5, NFATC1, NFATC2, NFATC3, NFATC4, NFE2, NFE2L1, NFE2L2, NFE2L3, NFIA, NFIB, NFIC, NFIL3, NFIX, NFKB1, NFKB2, NFYA, NFYB, NFYC, NHLH1, NHLH2, NOBOX, NOTO, NPAS2, NR1D1, NR1D2, NR1H2, NR1H3, NR1H4, NR1I2, NR1I3, NR2C1, NR2C2, NR2E1, NR2E3, NR2F1, NR2F2, NR2F6, NR3C1, NR3C2, NR4A1, NR4A2, NR4A3, NR5A1, NR5A2, NR6A1, NRF1, NRL, OLIG1, ONECUT1, ONECUT2, ONECUT3, OSR1, OSR2, OTP, OTX1, OVOL1, OVOL2, PATZ1, PAX2, PAX3, PAX4, PAX5, PAX6, PAX7, PAX8, PAX9, PBX1, PBX2, PBX3, PBX4, PGR, PHF1, PHOX2A, PITX1, PITX2, PITX3, PKNOX1, PKNOX2, PLAG1, PLAGL1, PLAGL2, POGK, POU1F1, POU2F1, POU2F2, POU2F3, POU3F1, POU3F2, POU3F3, POU4F1, POU4F3, POU5F1, POU5F1B, POU6F1, POU6F2, PPARA, PPARD, PPARG, PRDM1, PRDM14, PRDM4, PRDM5, PRDM6, PRDM9, PROP1, PROX1, PROX2, PRRX1, PRRX2, RARA, RARB, RARG, RAX, RAX2, RBAK, RBPJ, RBPJL, REL, RELA, RELB, REST, RFX1, RFX2, RFX3, RFX4, RFX5, RFX6, RFX7, RFX8, RHOXF1, RHOXF2, RORA, RORB, RORC, RREB1, RUNX1, RUNX2, RUNX3, RXRA, RXRB, RXRG, SALL4, SCRT1, SCRT2, SEBOX, SHOX, SHOX2, SIX1, SIX3, SIX4, SIX5, SIX6, SKOR1, SKOR2, SMAD1, SMAD3, SMAD4, SMAD5, SMAD9, SNAI1, SNAI2, SNAI3, SOHLH2, SOX1, SOX10, SOX11, SOX12, SOX13, SOX15, SOX17, SOX18, SOX21, SOX3, SOX30, SOX4, SOX5, SOX6, SOX7, SOX8, SOX9, SP1, SP2, SP3, SP4, SP5, SP6, SP7, SP9, SPDEF, SPI1, SPIB, SPIC, SPZ1, SREBF1, SREBF2, SRF, ST18, STAT1, STAT2, STAT3, STAT4, STAT5A, STAT5B, STAT6, TAL1, TAL2, TBP, TBPL2, TBR1, TBX1, TBX10, TBX15, TBX18, TBX19, TBX2, TBX20, TBX21, TBX22, TBX3, TBX4, TBX5, TBX6, TCF12, TCF3, TCF4, TCF7, TCF7L1, TCF7L2, TCFL5, TEAD1, TEAD2, TEAD3, TEAD4, TEF, TERF2, TET1, TET3, TFAP2A, TFAP2B, TFAP2C, TFAP2D, TFAP2E, TFAP4, TFCP2, TFCP2L1, TFDP1, TFDP2, TFDP3, TFE3, TFEB, TFEC, TGIF1, TGIF2, THAP1, THAP11, THAP12, THRA, THRB, TIGD1, TIGD2, TIGD6, TLX1, TLX2, TOPORS, TP53, TP63, TP73, TPRX1, TRPS1, TWIST1, TWIST2, UBP1, USF1, USF2, VAX2, VDR, VENTX, VEZF1, VSX1, VSX2, WT1, XBP1, XPA, YBX1, YBX2, YBX3, YY1, YY2, ZBED1, ZBTB1, ZBTB12, ZBTB14, ZBTB17, ZBTB18, ZBTB2, ZBTB20, ZBTB22, ZBTB26, ZBTB3, ZBTB32, ZBTB33, ZBTB37, ZBTB42, ZBTB43, ZBTB44, ZBTB45, ZBTB48, ZBTB49, ZBTB6, ZBTB7A, ZBTB7B, ZBTB7C, ZEB1, ZEB2, ZFHX2, ZFHX3, ZFP1, ZFP14, ZFP28, ZFP3, ZFP41, ZFP42, ZFP57, ZFP64, ZFP69, ZFP69B, ZFP82, ZFP90, ZFX, ZFY, ZHX1, ZIC1, ZIC2, ZIC3, ZIC5, ZIK1, ZIM2, ZIM3, ZKSCAN1, ZKSCAN2, ZKSCAN3, ZKSCAN5, ZKSCAN7, ZNF10, ZNF100, ZNF101, ZNF114, ZNF12, ZNF121, ZNF124, ZNF132, ZNF133, ZNF134, ZNF135, ZNF136, ZNF140, ZNF141, ZNF143, ZNF146, ZNF154, ZNF157, ZNF16, ZNF169, ZNF17, ZNF174, ZNF175, ZNF177, ZNF18, ZNF180, ZNF181, ZNF182, ZNF184, ZNF189, ZNF19, ZNF197, ZNF2, ZNF200, ZNF202, ZNF205, ZNF211, ZNF212, ZNF213, ZNF214, ZNF22, ZNF222, ZNF223, ZNF224, ZNF225, ZNF23, ZNF232, ZNF235, ZNF24, ZNF248, ZNF25, ZNF250, ZNF254, ZNF257, ZNF26, ZNF260, ZNF263, ZNF264, ZNF266, ZNF267, ZNF273, ZNF274, ZNF276, ZNF28, ZNF280A, ZNF281, ZNF282, ZNF283, ZNF284, ZNF285, ZNF287, ZNF296, ZNF3, ZNF30, ZNF300, ZNF302, ZNF304, ZNF311, ZNF317, ZNF32, ZNF320, ZNF322, ZNF324, ZNF324B, ZNF329, ZNF331, ZNF333, ZNF334, ZNF335, ZNF337, ZNF33A, ZNF33B, ZNF34, ZNF341, ZNF343, ZNF345, ZNF35, ZNF350, ZNF354A, ZNF354B, ZNF354C, ZNF37A, ZNF382, ZNF383, ZNF384, ZNF385D, ZNF394, ZNF396, ZNF398, ZNF41, ZNF410, ZNF415, ZNF416, ZNF417, ZNF418, ZNF419, ZNF423, ZNF425, ZNF429, ZNF430, ZNF431, ZNF432, ZNF433, ZNF436, ZNF439, ZNF44, ZNF440, ZNF441, ZNF442, ZNF443, ZNF444, ZNF445, ZNF449, ZNF45, ZNF454, ZNF460, ZNF467, ZNF468, ZNF479, ZNF480, ZNF483, ZNF484, ZNF485, ZNF486, ZNF487, ZNF490, ZNF492, ZNF496, ZNF501, ZNF502, ZNF506, ZNF513, ZNF519, ZNF524, ZNF525, ZNF527, ZNF528, ZNF529, ZNF530, ZNF534, ZNF540, ZNF543, ZNF547, ZNF548, ZNF549, ZNF550, ZNF552, ZNF554, ZNF555, ZNF557, ZNF558, ZNF561, ZNF562, ZNF563, ZNF564, ZNF565, ZNF566, ZNF567, ZNF570, ZNF571, ZNF573, ZNF574, ZNF580, ZNF582, ZNF584, ZNF585A, ZNF586, ZNF587, ZNF594, ZNF595, ZNF596, ZNF597, ZNF605, ZNF610, ZNF611, ZNF613, ZNF614, ZNF615, ZNF616, ZNF619, ZNF620, ZNF621, ZNF626, ZNF627, ZNF641, ZNF649, ZNF652, ZNF653, ZNF655, ZNF660, ZNF662, ZNF667, ZNF669, ZNF671, ZNF674, ZNF675, ZNF677, ZNF680, ZNF681, ZNF682, ZNF684, ZNF69, ZNF691, ZNF692, ZNF695, ZNF7, ZNF701, ZNF704, ZNF705G, ZNF707, ZNF708, ZNF71, ZNF711, ZNF713, ZNF714, ZNF716, ZNF730, ZNF736, ZNF737, ZNF74, ZNF740, ZNF749, ZNF75A, ZNF75D, ZNF76, ZNF764, ZNF765, ZNF766, ZNF768, ZNF77, ZNF770, ZNF771, ZNF774, ZNF776, ZNF777, ZNF778, ZNF780A, ZNF782, ZNF783, ZNF784, ZNF785, ZNF786, ZNF787, ZNF789, ZNF79, ZNF790, ZNF791, ZNF792, ZNF793, ZNF799, ZNF8, ZNF805, ZNF808, ZNF81, ZNF816, ZNF821, ZNF823, ZNF84, ZNF846, ZNF85, ZNF860, ZNF875, ZNF879, ZNF880, ZNF891, ZNF90, ZNF93, ZNF98, ZSCAN1, ZSCAN16, ZSCAN22, ZSCAN23, ZSCAN26, ZSCAN29, ZSCAN30, ZSCAN31, ZSCAN4, ZSCAN9, ZZZ3
Column: 41588_2026_2751_MOESM4_ESM.xlsx-Table_S28-_MUT_Tx_vs_WT_Tx-Supplementary_Table_28_Differential_TF_motif_enrichment_in_MUT_and_WT_exclusive_PU_1_peaks_upon_IFN_treatment; 41588_2026_2751_MOESM4_ESM.xlsx-Table_S28-_MUT_UnTx_vs_WT_UnTx-Supplementary_Table_28_Differential_TF_motif_enrichment_in_MUT_and_WT_exclusive_PU_1_peaks_at_baseline; 41588_2026_2751_MOESM4_ESM.xlsx-Table_S29-_MUT_Tx_vs_MUT_UnTx-Supplementary_Table_29_Differential_TF_motif_enrichment_in_IFN_and_Baseline_exclusive_PU_1_peaks_for_MUT; 41588_2026_2751_MOESM4_ESM.xlsx-Table_S29-_WT_Tx_vs_WT_UnTx-Supplementary_Table_29_Differential_TF_motif_enrichment_in_IFN_and_Baseline_exclusive_PU_1_peaks_for_WT

Genes (923): ABCA1, ABCB1, ABCC4, ABCG1, ABHD3, ABR, ABTB3, ACSL4, ACSM3, ACTB, ACTG1, ADAM28, ADAMTS6, ADARB1, ADGRE2, ADGRE5, ADGRG5, ADGRG6, AFF3, AHCYL2, AHNAK, AHR, AIG1, AKAP13, AKAP19, AKAP6, AKR1C3, ALCAM, ALDH1A1, ALDH2, ANGPT1, ANGPT2, ANKH, ANKRD6, ANP32E, ANTXR2, ANXA1, ANXA2, AOAH, APBB2, APOLD1, APP, AR, AREG, ARHGAP10, ARHGAP11B, ARHGAP21, ARHGAP25, ARHGAP26, ARHGAP31, ARHGAP32, ARHGAP42, ARHGEF12, ARID5B, ARL15, ARL4C, ARL6IP1, ASAP1, ATAD2, ATAD5, ATF3, ATF7IP2, ATP10A, ATP10D, ATP2B1, ATP2C1, ATP5IF1, ATP5MC1, ATP5MC3, ATP8B4, AUTS2, AVP, AXL, BAALC, BACE2, BACH2, BAHCC1, BANK1, BARD1, BASP1, BBS9, BCAR3, BCL2, BEX1, BHLHE40, BID, BLM, BLVRB, BMP2K, BMPR1B, BOLA3, BRCA2, BRIP1, BTG2, BUB1, C1QBP, C1QTNF4, CA1, CA2, CA3, CABLES1, CACNA1D, CACNB2, CACYBP, CALCRL, CALM2, CALN1, CALR, CAMK1D, CAMKMT, CARD11, CARMIL1, CASK, CAST, CAT, CAVIN2, CCDC112, CCDC200, CCDC50, CCDC7, CCND3, CCSER1, CCT5, CCT6A, CD44, CD52, CD63, CD69, CD74, CD79B, CD83, CD9, CDC42BPA, CDC42BPB, CDCA4, CDK4, CDKN1C, CDKN2D, CDR2, CDT1, CEBPB, CELF2, CENPE, CENPF, CENPH, CENPK, CENPP, CENPU, CENPX, CEP112, CEP126, CEP128, CEP152, CHAF1A, CHEK1, CHRM3, CHST11, CIITA, CIP2A, CITED2, CITED4, CKB, CKS1B, CKS2, CLDN10, CLEC11A, CLEC7A, CLU, CMTM8, CNKSR3, CNTN4, CNTNAP2, COBLL1, COL24A1, CORO1A, COTL1, CPED1, CPPED1, CPQ, CRACD, CRADD, CREB5, CRHBP, CRIM1, CRIP1, CRPPA, CSF3R, CSKMT, CST3, CTDSPL, CTNNA3, CTNNAL1, CTNNBL1, CTSZ, CUBN, CXCR4, CYB5D2, CYBA, CYP7B1, CYRIA, CYTH3, CYTH4, CYTL1, DAAM1, DACH1, DAD1, DAPP1, DDIT4, DENND1A, DEPTOR, DGKD, DIAPH2, DISC1, DLG2, DLGAP2, DLK1, DNAH14, DNAJC6, DNAJC9, DNM3, DNMT1, DNPH1, DOCK1, DOCK10, DOCK3, DOCK4, DOCK5, DOK6, DPH6, DPP10, DPYSL3, DSCC1, DST, DTL, DTWD2, DTYMK, DUSP1, DUSP2, DUSP6, DUT, DYNC1I1, DYNC2H1, DYNLL1, EBF4, EEF1B2, EEPD1, EGFL6, EIF3A, EIF5A, ELL2, ELMO1, ELN, ELOVL6, ELOVL7, ELP4, EMCN, EMILIN2, EML6, EMP1, EMP3, ENOX1, ENPP2, EPB41L2, EPB41L3, EPSTI1, EREG, ERG, ESR1, ETV3, ETV6, EVI5, EXOC6B, EXT1, FAAH2, FABP5, FAM107B, FAM13A, FAM43A, FANCA, FANCC, FANCI, FBXL13, FBXL20, FBXW7, FCER1A, FCGRT, FCHSD2, FECH, FER, FERMT3, FGD4, FGFR1, FHIT, FHL1, FIGN, FKBP4, FLT3, FNDC3B, FOS, FOSB, FOSL1, FOSL2, FOXO1, FREM1, FRY, FTH1, FXN, GADD45A, GADD45B, GALNT14, GALNTL6, GAPDH, GAS2, GAS7, GATA2, GCNT2, GLRX, GLRX5, GLUL, GMPR, GNAI1, GNG11, GNG2, GNG7, GP1BB, GPAT3, GPC5, GPHN, GRAMD1B, GRB10, GRIP1, GRK3, GSN, GSTP1, GYPC, H1-0, H1-10, H1-2, H1-3, H1-4, H1-5, H2AC20, H2AC6, H2AX, H2AZ1, H3-3B, H3C4, H4C3, HBB, HCST, HDAC9, HDX, HEBP1, HELLS, HEMGN, HERPUD1, HFM1, HGF, HIP1, HIVEP3, HLA-DPA1, HLA-DPB1, HLA-DQA1, HLA-DQB1, HLA-DRA, HLA-DRB1, HLF, HLTF, HMGA1, HMGB1, HMGB2, HMGN2, HMGN5, HNRNPA2B1, HNRNPAB, HNRNPLL, HOPX, HPGD, HSP90AA1, HSP90AB1, HSP90B1, HSPA5, HSPA8, HSPD1, HSPE1, HSPH1, ID1, ID2, ID3, IER2, IER3, IFI6, IFITM3, IGFBP7, IGLL1, IKZF2, IL12RB2, IL1B, IL1RAP, IMMP2L, INPP4B, IQCH, IQCJ-SCHIP1, IRF1, ISG15, ITGA2, ITGA9, ITGB2, ITGB8, ITM2C, ITPR2, JAM3, JAML, JUN, JUNB, KCNH8, KCNQ5, KCNT2, KHDRBS2, KHDRBS3, KIAA0825, KIAA1328, KIAA1958, KIF11, KIF20B, KIT, KLF2, KLF6, KLHL13, KSR1, KYNU, L3MBTL4, LAMA2, LAMA3, LARGE1, LCA5, LCP1, LDHA, LDLRAD4, LEPR, LGALS1, LHFPL6, LIG1, LIMCH1, LITAF, LMNA, LMNB1, LMO4, LPCAT3, LRIG1, LRMDA, LRRC4C, LRRC75A, LRRC8C, LSP1, LST1, LTB, LXN, LYAR, LYN, MACC1, MAD2L1, MAFF, MAGI2, MAK, MAL, MALRD1, MALT1, MAMDC2, MAML2, MAN1A1, MANF, MAP2K1, MAP2K2, MAP3K8, MARCHF3, MARCKS, MARCKSL1, MAST4, MASTL, MBOAT2, MCL1, MCM3, MCM4, MCM5, MCM6, MCM7, MCTP1, MCTP2, MDFIC, MDGA2, MDK, MDM2, MECOM, MED12L, MEF2A, MEF2C, MEI4, MEIS1, MGST1, MICOS10, MIF, MIMS2, MIPOL1, MLF1, MLLT3, MMRN1, MMS22L, MOB1B, MOK, MPC2, MPP7, MPST, MRPL12, MRPS34, MT-CO2, MT-CO3, MT-ND5, MT2A, MTHFD1L, MYADM, MYCN, MYH10, MYO1D, MYO1E, MYO1F, MZB1, NAA38, NAALADL2, NAMPT, NASP, NAV1, NBEA, NCALD, NDC1, NDUFS5, NEDD4L, NEGR1, NEK11, NFIA, NFIB, NFKB1, NFKBIA, NFKBIZ, NHSL1, NIBAN1, NKAIN2, NLGN1, NME1, NME4, NOP10, NOS1AP, NPDC1, NPW, NR4A1, NR4A2, NR4A3, NRXN3, NUCKS1, NUCLEOLIN, NUSAP1, OAT, ODC1, OPHN1, OSBPL3, OTUD7A, OTULINL, P2RY14, P2RY8, PA2G4, PACRG, PALD1, PALM2AKAP2, PAM, PARD3, PARD3B, PARP8, PBX1, PCBP3, PCDH9, PCED1B, PCLAF, PCLO, PCSK5, PDE4B, PDE4D, PDE5A, PDE7A, PDE7B, PDGFD, PDIA6, PDLIM1, PDLIM5, PDZD2, PDZD8, PEAK1, PECAM1, PFN1, PHGDH, PHLDB2, PHTF1, PIEZO2, PIK3AP1, PIK3CD, PIK3R1, PIK3R5, PIP4K2A, PIP5K1B, PITPNC1, PKIA, PKM, PLAC8, PLAGL1, PLCB1, PLCB4, PLEK, PLIN2, PLXDC2, PMAIP1, POLA1, POLE, POLE2, POLR2L, POU2F2, PPIA, PPM1H, PPM1L, PPP1R12B, PPP1R16B, PPP1R9A, PPP2R2B, PPP2R3A, PRAM1, PRC1, PRDX1, PRDX2, PRELID1, PREX2, PRIM2, PRKAR2B, PRKCB, PRKCE, PRKDC, PRKG1, PRKG2, PRKN, PROM1, PRR16, PRSS2, PRSS57, PRTFDC1, PSTPIP2, PTGS2, PTK2, PTMA, PTMS, PTPN14, PTPRD, PTPRE, PTPRM, PTTG1, PUDP, PXDN, QTMAN, RAB11FIP1, RAB27B, RAB31, RAB32, RAD51B, RAN, RANBP1, RANBP17, RAP1GAP2, RAPGEF1, RASA3, RASAL2, RASSF8, RBL1, RBPMS, RCAN3, RCSD1, RETREG1, REXO2, RFX2, RFX3, RGCC, RGS1, RGS2, RHEX, RHOB, RIF1, RIN2, RIPOR3, RNF130, RNF150, RNF220, RNLS, RORA, RPL22L1, RPS6KA2, RPS6KA5, RPS6KA6, RRM1, RTN2, RTTN, RUNX2, RUNX3, RXFP1, S100A10, S100A11, S100A16, S100A4, S100A6, S100Z, SAE1, SAMD12, SAMD4A, SAMHD1, SAMSN1, SAT1, SBF2, SCD5, SCML4, SDF2L1, SEC24D, SEL1L3, SELL, SEMA3C, SEMA4D, SERPINB1, SERPINB9, SERPINE2, SETBP1, SFMBT2, SGCZ, SGIP1, SGPP1, SH3BGRL3, SH3BP5, SH3GL3, SHROOM4, SIPA1L1, SKAP1, SKI, SLA, SLC12A6, SLC15A4, SLC22A15, SLC2A13, SLC2A3, SLC35F3, SLC38A1, SLC39A11, SLC39A8, SLC40A1, SLC43A2, SLC44A1, SLC66A2, SLC7A5, SLC8A1, SLC8A3, SLC9A9, SLCO3A1, SLCO5A1, SMC1A, SMC2, SMC4, SMIM1, SMIM14, SMIM24, SMYD3, SNCA, SNED1, SNRPG, SNTB1, SOD1, SORBS1, SORL1, SOS1, SOX4, SPECC1, SPI1, SPINK2, SPIRE1, SPNS3, SPOCK3, SPRED1, SPRED2, SPSB1, SRGAP1, SRGN, SRM, SSX2IP, ST6GALNAC3, ST8SIA6, STARD13, STARD9, STAT1, STAT4, STK32B, STK33, STMN1, STON2, STOX2, STPG2, STXBP5, SUMF1, SUPT16H, SUPT3H, SVIL, SYNGR1, SYTL3, TACC3, TAF4B, TAFA2, TAMALIN, TANC1, TANC2, TBC1D32, TCEAL2, TCF4, TCF7L2, TENT5A, TEX14, TFDP1, TFPI, TFRC, TGFB1, TGFBR2, THRB, TIMP1, TIMP3, TIPARP, TLE4, TMEM117, TMEM131L, TMEM141, TMEM14B, TMEM14C, TMEM163, TMEM164, TMOD1, TMPO, TMSB10, TMSB4X, TMTC2, TNFAIP3, TNFAIP8, TNFRSF21, TNFSF13B, TNIK, TOMM40, TOX, TPI1, TPK1, TPM1, TPM2, TPM4, TPST1, TPX2, TRERF1, TRHDE, TRIM2, TRIM24, TSC22D3, TSPAN14, TSPAN5, TTC27, TTC28, TTC7A, TUBA1A, TUBA1B, TUBA1C, TUBA4A, TUBB, TUBB4B, TUBB6, TXK, TXNIP, TYMS, TYROBP, UBAC1, UBASH3B, UBE2E2, UBE2S, UGGT2, UROD, UST, VASP, VCL, VIM, VWDE, VWF, WDFY3, WDHD1, WDR49, WRN, WWC2, WWOX, XIRP2, XKR6, YBX1, ZBTB16, ZBTB20, ZC3H12B, ZC4H2, ZCCHC7, ZEB1, ZEB2, ZFP36, ZFP36L1, ZFP36L2, ZFYVE28, ZHX3, ZMYND8, ZNF331, ZNF367, ZNF385D, ZNF438, ZNF704, ZNF804A, ZNF804B, ZSWIM5
Column: 41588_2026_2751_MOESM4_ESM.xlsx-Table_S30_-_DEA_Base_MUTvsWT-Unnamed_0

Genes (940): ABCA1, ABCB1, ABCC4, ABCC5, ABCG1, ABHD3, ABR, ABTB3, ACSL4, ACSM3, ACTB, ACTG1, ACTN1, ADAM28, ADAMTS6, ADARB1, ADGRB3, ADGRE2, ADGRE5, ADGRG5, ADGRG6, AFF3, AHCYL2, AHNAK, AHR, AIG1, AKAP13, AKAP19, AKAP6, AKR1C3, ALCAM, ALDH1A1, ALDH2, ANGPT1, ANGPT2, ANKH, ANKRD6, ANP32E, ANTXR2, ANXA1, ANXA2, AOAH, APBA2, APBB2, APOLD1, APP, AR, AREG, ARHGAP10, ARHGAP11A, ARHGAP11B, ARHGAP21, ARHGAP25, ARHGAP26, ARHGAP31, ARHGAP32, ARHGEF12, ARID5B, ARL15, ARL4C, ARL6IP1, ASAP1, ATAD2, ATAD5, ATF3, ATF7IP2, ATP10A, ATP10D, ATP11A, ATP2B1, ATP2C1, ATP5IF1, ATP5MC1, ATP5MC3, ATP8B4, AUTS2, AVP, AXL, BAALC, BACE2, BACH2, BANK1, BARD1, BASP1, BBS9, BCAR3, BCL2, BEX1, BHLHE40, BID, BLM, BLVRB, BMP2K, BMPR1B, BOLA3, BRCA2, BRIP1, BTG2, C1QBP, C1QTNF4, CA2, CA3, CABLES1, CACNA1D, CACNB2, CACYBP, CALCRL, CALM2, CALN1, CALR, CAMK1D, CAMKMT, CARD11, CARMIL1, CASK, CAST, CAT, CAVIN2, CCDC112, CCDC200, CCDC50, CCDC7, CCND3, CCSER1, CCT5, CCT6A, CD44, CD52, CD63, CD69, CD74, CD79B, CD83, CD9, CDC42BPA, CDC42BPB, CDCA4, CDK4, CDKN1C, CDKN2D, CDR2, CDT1, CEBPB, CELF2, CENPE, CENPF, CENPH, CENPK, CENPN, CENPP, CENPU, CENPW, CENPX, CEP112, CEP126, CEP128, CEP152, CHAF1A, CHEK1, CHRM2, CHRM3, CHST11, CHSY3, CIITA, CIP2A, CITED2, CITED4, CKB, CKS1B, CKS2, CLDN10, CLEC11A, CLEC7A, CLU, CMTM5, CMTM8, CNKSR3, CNTN4, CNTNAP2, COBLL1, COL14A1, COL24A1, COL5A1, CORO1A, COTL1, CPA3, CPED1, CPPED1, CPQ, CRACD, CRADD, CREB5, CRHBP, CRIM1, CRIP1, CRPPA, CSF3R, CSKMT, CST3, CTDSPL, CTNNA3, CTNNAL1, CTNNBL1, CTSZ, CUBN, CXCR4, CYB5D2, CYBA, CYP7B1, CYRIA, CYTH3, CYTH4, CYTL1, DAAM1, DACH1, DAD1, DAPP1, DDIT4, DENND1A, DEPTOR, DGKD, DIAPH2, DISC1, DLC1, DLG2, DLGAP2, DLK1, DNAH14, DNAJC6, DNAJC9, DNM3, DNMT1, DNPH1, DOCK1, DOCK10, DOCK3, DOCK4, DOCK5, DOK6, DPH6, DPP10, DPYSL3, DSCC1, DST, DTL, DTWD2, DTYMK, DUSP1, DUSP6, DUT, DYNC1I1, DYNC2H1, DYNLL1, EBF1, EBF4, EEF1B2, EEPD1, EGFL6, EIF3A, EIF5A, ELL2, ELMO1, ELN, ELOVL6, ELOVL7, ELP4, EMCN, EMILIN2, EMP1, EMP3, ENPP2, EPB41L2, EPB41L3, EPSTI1, EREG, ERG, ESR1, ETV3, ETV6, EVI5, EXOC6B, EXT1, FAAH2, FABP5, FAM107B, FAM13A, FAM43A, FANCA, FANCC, FANCI, FBXL13, FBXL20, FBXW7, FCER1A, FCGRT, FCHSD2, FECH, FER, FERMT3, FGD4, FGFR1, FHIT, FHL1, FIGN, FKBP4, FLT3, FNDC3B, FOS, FOSB, FOSL1, FOSL2, FOXO1, FREM1, FRY, FTH1, FXN, GADD45A, GADD45B, GALNT14, GALNTL6, GAPDH, GAS2, GAS7, GATA2, GCNT2, GLRX, GLRX5, GLUL, GMPR, GNAI1, GNG11, GNG2, GNG7, GP1BB, GPAT3, GPC5, GPHN, GRAMD1B, GRB10, GRIP1, GRK3, GSN, GSTP1, GYPC, H1-0, H1-10, H1-2, H1-3, H1-4, H1-5, H2AC20, H2AC6, H2AX, H2AZ1, H3-3B, H3C4, H4C3, HBB, HCST, HDAC9, HDX, HEBP1, HELLS, HEMGN, HERPUD1, HFM1, HGF, HIP1, HIVEP3, HLA-DPA1, HLA-DPB1, HLA-DQA1, HLA-DQB1, HLA-DRA, HLA-DRB1, HLF, HLTF, HMGA1, HMGB1, HMGB2, HMGN2, HMGN5, HNRNPA2B1, HNRNPAB, HNRNPLL, HOOK1, HOPX, HPGD, HSP90AA1, HSP90AB1, HSP90B1, HSPA5, HSPA8, HSPD1, HSPE1, HSPH1, ID1, ID2, ID3, IER2, IER3, IFI6, IFIT2, IFITM3, IGFBP7, IGLL1, IKZF2, IL12RB2, IL1B, IL1RAP, IMMP2L, INPP4B, IQCJ-SCHIP1, IRF1, ISG15, ISOC2, ITGA2, ITGA9, ITGB2, ITGB8, ITM2C, ITPR2, JAM3, JAML, JUN, JUNB, KCNH8, KCNQ5, KCNT2, KHDRBS2, KIAA0825, KIAA1217, KIAA1328, KIAA1958, KIF11, KIF14, KIF20B, KIT, KLF2, KLF6, KLHL13, KNL1, KSR1, KYNU, L3MBTL4, LAMA2, LAMA3, LCA5, LCP1, LDHA, LDLRAD4, LEPR, LGALS1, LHFPL6, LIG1, LIMCH1, LITAF, LMNA, LMNB1, LMO4, LPCAT3, LRIG1, LRMDA, LRRC4C, LRRC75A, LRRC8C, LSP1, LST1, LTB, LXN, LYN, MACC1, MAD2L1, MAFF, MAGI2, MAGI3, MAK, MAL, MALRD1, MALT1, MAMDC2, MAML2, MAN1A1, MANF, MAP2K1, MAP2K2, MAP3K8, MARCHF3, MARCKS, MARCKSL1, MAST4, MASTL, MB21D2, MBOAT2, MCL1, MCM3, MCM4, MCM5, MCM6, MCM7, MCTP1, MCTP2, MDFIC, MDGA2, MDK, MDM2, MECOM, MED12L, MEF2A, MEF2C, MEI4, MEIS1, MGST1, MICOS10, MIF, MIMS2, MIPOL1, MLF1, MLLT3, MMRN1, MMS22L, MOB1B, MOK, MPC2, MPP7, MPST, MRPL12, MRPS34, MT-CO2, MT-CO3, MT-ND5, MT2A, MTHFD1L, MYADM, MYCN, MYH10, MYO1D, MYO1E, MYO1F, MZB1, NAA38, NAALADL2, NAMPT, NASP, NAV1, NBEA, NCALD, NCKAP1, NDC1, NDUFS5, NEDD4L, NEGR1, NEK11, NFIA, NFIB, NFKB1, NFKBIA, NFKBIZ, NHSL1, NIBAN1, NKAIN2, NLGN1, NME1, NME4, NOP10, NOS1AP, NPAS3, NPDC1, NPW, NR4A1, NR4A2, NR4A3, NRXN3, NUCKS1, NUCLEOLIN, NUSAP1, ODC1, OPHN1, OSBPL3, OTUD7A, P2RY14, P2RY8, PA2G4, PACRG, PALD1, PALM2AKAP2, PAM, PARD3, PARD3B, PARP8, PBX1, PCBP3, PCDH9, PCED1B, PCLAF, PCLO, PCNA, PCSK5, PDE1C, PDE4B, PDE4D, PDE5A, PDE7A, PDE7B, PDGFD, PDIA6, PDLIM1, PDLIM5, PDZD2, PDZD8, PEAK1, PECAM1, PFN1, PHGDH, PHLDB2, PHTF1, PIEZO2, PIK3CD, PIK3R1, PIK3R5, PIP4K2A, PIP5K1B, PITPNC1, PKIA, PKM, PLAC8, PLAGL1, PLCB1, PLCB4, PLEK, PLIN2, PLXDC2, PMAIP1, POLA1, POLE, POLE2, POLR2L, POU2F2, PPIA, PPM1H, PPM1L, PPP1R12B, PPP1R16B, PPP1R9A, PPP2R2B, PPP2R3A, PRAM1, PRC1, PRDX1, PRDX2, PRELID1, PREX2, PRIM2, PRKAR2B, PRKCA, PRKCB, PRKCE, PRKDC, PRKG1, PRKG2, PRKN, PROM1, PRR16, PRSS2, PRSS57, PSTPIP2, PTK2, PTMA, PTMS, PTPN14, PTPRD, PTPRE, PTPRK, PTPRM, PTTG1, PXDN, QTMAN, RAB11FIP1, RAB27B, RAB31, RAB32, RAD51B, RAN, RANBP1, RANBP17, RAP1GAP2, RAPGEF1, RASA3, RASAL2, RASSF8, RBL1, RBPMS, RCAN3, RCSD1, REXO2, RFX2, RFX3, RGS1, RGS18, RHEX, RHOB, RIF1, RIN2, RIPOR3, RNF130, RNF150, RNF220, RNLS, ROBO1, RORA, RPL22L1, RPS6KA2, RPS6KA5, RPS6KA6, RRM1, RTN2, RTTN, RUNX2, RUNX3, RXFP1, RYR3, S100A10, S100A11, S100A16, S100A4, S100A6, S100Z, SAE1, SAMD12, SAMD4A, SAMHD1, SAMSN1, SAT1, SBF2, SCD5, SCML4, SDF2L1, SEC24D, SEL1L3, SELL, SELP, SEMA4D, SERPINB1, SERPINB8, SERPINB9, SERPINE2, SETBP1, SFMBT2, SGCZ, SGIP1, SGPP1, SH3BGRL3, SH3BP5, SH3GL3, SHROOM4, SIPA1L1, SKAP1, SKI, SLA, SLC12A6, SLC15A4, SLC22A15, SLC24A3, SLC2A13, SLC2A3, SLC2A5, SLC35F3, SLC38A1, SLC39A11, SLC39A8, SLC40A1, SLC43A2, SLC44A1, SLC66A2, SLC8A3, SLC9A9, SLCO3A1, SLCO5A1, SMC1A, SMC2, SMC4, SMIM14, SMIM24, SMYD3, SNCA, SNED1, SNRPG, SNTB1, SOD1, SORBS1, SORL1, SOS1, SOX4, SPECC1, SPI1, SPINK2, SPIRE1, SPNS3, SPOCK3, SPRED1, SPRED2, SRGAP1, SRGN, SRM, SSX2IP, ST6GALNAC3, ST6GALNAC5, ST8SIA6, STARD9, STAT1, STAT4, STK32B, STK33, STMN1, STON2, STOX2, STPG2, STXBP5, SUMF1, SUPT16H, SUPT3H, SVIL, SYNE2, SYNGR1, SYTL3, TACC3, TAF4B, TAFA2, TAMALIN, TANC1, TANC2, TBC1D32, TCEAL2, TCF4, TCF7L2, TENT5A, TEX14, TFDP1, TFPI, TFRC, TGFB1, TGFBR2, THRB, THSD7A, TIGAR, TIMP1, TIMP3, TIPARP, TLE4, TMEM117, TMEM131L, TMEM141, TMEM14B, TMEM14C, TMEM163, TMEM164, TMOD1, TMPO, TMSB10, TMSB4X, TMTC2, TNFAIP3, TNFAIP8, TNFRSF18, TNFRSF21, TNFSF13B, TNIK, TOMM40, TOX, TPI1, TPK1, TPM1, TPM2, TPM4, TPST1, TPX2, TRERF1, TRHDE, TRIM2, TRIM24, TSC22D3, TSPAN14, TTC27, TTC28, TTC7A, TTLL7, TUBA1A, TUBA1B, TUBA1C, TUBB, TUBB4B, TUBB6, TXK, TXNIP, TYMS, TYROBP, UBAC1, UBASH3B, UBE2E2, UBE2S, UGGT2, UROD, UST, VASP, VCL, VIM, VWDE, VWF, WDFY3, WDHD1, WDR49, WDR76, WIPF3, WRN, WWC2, WWOX, XIRP2, XKR6, YBX1, ZBTB16, ZBTB20, ZC3H12B, ZC4H2, ZCCHC7, ZEB1, ZEB2, ZFP36, ZFP36L1, ZFP36L2, ZFPM2, ZHX3, ZMYND8, ZNF331, ZNF367, ZNF385D, ZNF438, ZNF704, ZNF804A, ZNF804B, ZSWIM5
Column: 41588_2026_2751_MOESM4_ESM.xlsx-Table_S30-_DEA_Base_dMUTvsWT-Supplementary_Table_30_Differential_gene_expression_analysis_between_HSC_clones_from_IFN02_at_baseline

Paper: PMC13754601 (part 18 of 19)
